Paper: PMC8457684
Gene lists read by software from the paper's tables and supplementary files (Rummagene). Names were converted to human gene symbols, whatever the organism studied; row order is not kept.

Column: 1414-431X-bjmbr-54-11-e11069.nxml--Gene
Caption: were downregulated and 12 were upregulated in the high-grade group compared with low-grade group (**Table 1**)  Significantly differential genes (SDGs) expression levels in low- and high-grade head and neck cancer tissuesALPK1ATF5BICD2CALB2CXCL14F2RL1FAM117AFAM89AGALNT1GOLGA7BHIF1AKCNK1KRT16KRT16P2KRT6BLGALS9LIG1MALLMAST3MID2POLD1POLEPPP2R2CPTHLHRFX5RNF44S100A10SC5DSLC44A1SNAPC1TCF19TUBA4AUBDUPP1ZFAND2A
Genes (34): MID2 UBD TUBA4A HIF1A BICD2 GOLGA7B S100A10 TCF19 POLD1 MAST3 SLC44A1 POLE SNAPC1 PTHLH FAM89A LGALS9 F2RL1 ZFAND2A ALPK1 UPP1 KRT16 KCNK1 RFX5 FAM117A LIG1 CALB2 ATF5 RNF44 SC5D GALNT1 KRT6B MALL PPP2R2C CXCL14
